Gene lists read by software from the paper's tables and supplementary files (Rummagene). Names were converted to human gene symbols, whatever the organism studied; row order is not kept.

Genes (22): ZPBP, TSPY4, DAZL, LHCGR, GDNF, UTF1, NGF, KIT, FSHR, SOHLH2, MLH3, ID4, HSD17B3, AMH, SOX9, DPPA3, GAPDH, SYCP3, STRA8, KITLG, PRM2, DMRTB1
Column: ADHM-14-0.nxml-Table_1-Gene

Paper: PMC12004438
